Paper: PMC7966638
Gene lists read by software from the paper's tables and supplementary files (Rummagene). Names were converted to human gene symbols, whatever the organism studied; row order is not kept.

Column: 11102_2020_Article_1101.nxml--Unnamed_0
Caption: SNP array data analysis revealed a 6 Mb duplication of chromosome Xq26.2-q27.**1**  Genes included in the duplicated region of the two brothers, clustered by disease associationAcromegaly GigantismShort statureCancerLINC00086CT45A1CT45A3CT45A4CT45A5CT45A6SAGE1VGLL1Intellectual disabilityFGF13SLC9A6RBMXHPRT1SOX3ReproductionPLAC1Mir_1302Hematologic diseasesOther
Genes (12): CT45A1, CT45A3, CT45A5, CT45A6, FGF13, HPRT1, PLAC1, RBMX, SAGE1, SLC9A6, SOX3, VGLL1
